Source: Rummagene, which extracts columns of genes from supplementary tables. Genes are given as human symbols even where the study used another organism, and not in the table's order.

Genes (319): SPICE1, YOD1, VAMP8, PSMD12, PEA15, RAB25, PLEKHN1, TPRKB, CMKLR2, RAB7A, ELOC, RUVBL1, GLRX3, ANAPC11, KPNA2, AAMP, SNRPG, PSMD4, HDGF, PPIA, HSF2BP, EIF4A3, CCNL2, ITGB5, ATIC, EIF2S2, NDUFB4, METTL23, CWC15, PLAAT3, SDC4, CCDC14, PSMC5, METTL5, CALM2, CBX3, APH1A, NTAQ1, COL17A1, CLK1, RCN1, ANXA2, SNRPD3, TTC14, BANF1, MAL2, NKTR, ZC3H11A, MTHFD1L, LAMTOR2, CNOT11, SFN, PPIB, DAP3, SUMO2, LCOR, FN3KRP, PFDN2, SNRPD2, ZNF841, PLAU, PWP2, CLK2, S100A11, PPM1G, NMU, ATXN2L, RPL38, TXN, OLA1, NINJ2, UBE2I, FKBP1A, SH3BP2, GMPS, SKA2, MROH6, NSMCE2, TPI1, PPP1R7, SUGT1, CCDC90B, DPY30, ATP5MC3, POLR2G, BLVRB, SUMO4, KRT16, HSPA1A, PSMB1, NOL11, ZPR1, MSL1, SRP68, RFC2, ZC3H12A, ARPC2, TPBG, SUPT4H1, EFNA4, RIPK2, S100A16, RBM39, SLC20A1, FSCN1, SERPINH1, PTRH2, PSMD14, SUMO1, UBE2E3, NECTIN4, EIF4A1, PRPSAP1, VDAC2, BCL6, HNRNPC, TALDO1, PSMA1, SF3B1, PPA1, H1-0, LSM12, PIN4, MYL12A, TMSB10, NDUFB3, RPL26L1, PSMA2, CCDC43, TRMT11, CRABP2, PATL1, PARD6B, SNRPE, VCF1, CCNL1, GPN1, RPF2, MTX2, RHOD, COPS8, OSBPL10, PTMA, EMC8, ALYREF, TK1, DEDD, PLXNA3, METTL2A, CDC42SE1, NOP58, ANKRD36, PSMD7, SEC61G, SSB, HNRNPA3, NUP85, SAPCD2, TLK2, HSBP1, AVEN, RNF207, EIF6, ERH, MAGOH, S100A6, SPACA4, RANBP1, PLPP4, FAM25A, CCT8, RNF149, H3-3B, RAP2C, PSMA6, TACO1, GSTP1, MRPS7, DTYMK, MIX23, ACBD6, SNRPB2, PDE6D, CATSPER1, FTH1, PFDN4, SUGCT, LRRC8A, MEA1, SRSF11, FTSJ3, CLIC1, RPL37A, POLB, MRPS6, NUCLEOLIN, HSPA6, AMIGO2, SRRM2, CACYBP, RPA3, TRIP10, LDHA, CAPG, PTTG1IP, KLHL17, UBA6, PSMB3, PLAUR, FNBP4, ATP5PD, NUTF2, SNX8, CYP26A1, KARS1, PPP1R15A, TIMM8B, PSMC1, CFLAR, ANP32A, MALL, SEC11A, MXD1, SNRPC, DPCD, IGFL2, NFKBIZ, RAC1, NOP10, ZMYM5, S100A10, HMGN1, ADAM8, BIRC5, SF3B6, KHDC4, AHNAK2, GTPBP2, UBE2V2, LENG8, BHLHE40, WSB1, ACTB, MRPL13, CKLF, HSPD1, ZFC3H1, H2AZ1, ANO8, SBNO2, GPATCH2, DDX10, ANO1, CKS2, CREBZF, UBE2T, GJB2, ERGIC2, OCIAD2, FARSB, TAGLN2, LDAF1, NRBF2, CKS1B, HSPE1, RNF7, EMG1, ACTG1, MAGOHB, FXYD5, PSMC6, MRPS23, CRTC2, PADI1, SAP30BP, IFNGR2, COA4, TSKU, AMZ2, ABHD17C, EMP3, CSTB, MYOF, TMBIM1, TMEM14C, TPM4, SLC25A37, UBE2E1, WNK1, GART, TIMM17A, TSG101, RPL35A, EIF3H, RPL4, RBIS, MRPL47, SUMO3, RBM34, RAB5IF, CHMP4B, MRPL44, SLC52A3, GAPDH, MRPL58, TIA1, TMEM41A, PPIH, C19orf33, SAE1, RSRP1, SMYD3, NME1, MNMIP1, PELI1, VMP1, CYB5B, STAMBP, GPCPD1
Column: Table2.XLSX-Sheet1-SUMO_family_and_its_400_co-expressed_genes
Caption: Click here for additional data file

Genes (24): SUMO3, PIAS1, PIAS4, SAE1, CREBBP, BARD1, SUMO4, SIRT1, RANBP2, MDM2, UBA2, UBE3A, TP53, TDG, UBE2I, H3-3B, RPA1, DDX5, AURKA, SENP2, PML, SUMO1, DAXX, SUMO2
Column: Table7.XLSX-1-Functional_intensity_scoring_of_24_interacting_genes
Caption: Click here for additional data file

Genes (18): MDM2, BARD1, PIAS4, SUMO2, H3-3B, AURKA, RPA1, SUMO3, CREBBP, SUMO1, SENP2, PIAS1, PML, DDX5, DAXX, SIRT1, RANBP2, SAE1
Column: Table6.XLSX-Sheet1-24_genes_with_the_strongest_protein-protein_interactions_with_the_SUMO_family
Caption: Click here for additional data file

Genes (22): RANBP2, PML, SENP2, MDM2, SUMO3, SUMO1, SAE1, UBE3A, PIAS4, SUMO4, UBA2, DDX5, SIRT1, UBE2I, SUMO2, BARD1, RPA1, DAXX, PIAS1, TP53, TDG, H3-3B
Column: Table6.XLSX-Sheet1-Unnamed_1
Caption: Click here for additional data file

Genes (73): PSMD7, NDUFB3, OLA1, STAMBP, EFNA4, UBE2T, SNRPG, RHOD, C19orf33, EMC8, TSG101, AAMP, HSPE1, RAB25, HSPD1, EIF2S2, MRPL13, SNRPD3, POLB, PDE6D, LAMTOR2, MTX2, CKS2, PPM1G, TMBIM1, COA4, MROH6, CNOT11, ABHD17C, BLVRB, SLC52A3, PTMA, GSTP1, CLIC1, NOP58, MALL, RAB5IF, METTL5, CYB5B, RAC1, NMU, SFN, PSMD4, VAMP8, CALM2, OCIAD2, SDC4, DTYMK, DPCD, GLRX3, VDAC2, S100A6, CHMP4B, EIF6, H1-0, LDAF1, NECTIN4, SUMO1, ATP5MC3, SSB, MAL2, NUTF2, RNF7, PPA1, HDGF, TALDO1, PPP1R7, PLAAT3, TAGLN2, MIX23, MRPL44, SAPCD2, TXN
Column: Table3.XLSX-Sheet_1-Distribution_characteristics_of_400_genes_co-expressed_with_SUMO_family
Caption: Click here for additional data file

Genes (86): TMEM14C, SEC61G, ERGIC2, H3-3B, RBIS, SRP68, SNRPC, POLR2G, ATP5PD, MAGOH, FN3KRP, PPIH, PSMA6, GAPDH, HSBP1, ALYREF, PSMC6, NUP85, MAGOHB, PTRH2, SUPT4H1, PSMC1, CCDC43, HNRNPA3, TACO1, PIN4, KPNA2, PRPSAP1, PSMB1, TLK2, NDUFB4, EIF4A1, PSMA2, TPI1, ANP32A, SKA2, TPRKB, H2AZ1, RCN1, MRPS23, CCDC90B, UBE2E1, RPL38, GPN1, RPL4, AMZ2, SUMO2, METTL2A, PSMB3, ANAPC11, NOL11, TK1, PPIB, ACTG1, SNRPD2, LSM12, CACYBP, RPL35A, KARS1, RPL26L1, METTL23, MEA1, FKBP1A, RFC2, SUGT1, TIMM8B, VCF1, FTSJ3, BIRC5, SAP30BP, SEC11A, MRPS7, MRPL58, BANF1, RANBP1, EMG1, RPA3, ERH, NME1, PSMD12, UBE2V2, CWC15, SNRPB2, RPF2, EIF4A3, PSMC5
Column: Table3.XLSX-Sheet_1-Unnamed_1
Caption: Click here for additional data file

Genes (69): AVEN, COPS8, ITGB5, MYL12A, SUGCT, NRBF2, DAP3, TMEM41A, HSF2BP, ANO1, ANXA2, COL17A1, CATSPER1, PLPP4, NSMCE2, ARPC2, RIPK2, FXYD5, SERPINH1, PEA15, GMPS, CMKLR2, PWP2, EMP3, CCT8, NUCLEOLIN, FARSB, NINJ2, CYP26A1, CAPG, IGFL2, PLAU, DEDD, PADI1, GART, TSKU, PTTG1IP, RPL37A, TPM4, EIF3H, LRRC8A, HMGN1, AHNAK2, SAE1, NTAQ1, SNX8, APH1A, AMIGO2, MYOF, ACTB, ACBD6, UBE2E3, SUMO3, MRPS6, FSCN1, LDHA, SMYD3, IFNGR2, MTHFD1L, GJB2, UBE2I, DDX10, KRT16, FTH1, RAB7A, ZPR1, FAM25A, OSBPL10, PLAUR
Column: Table3.XLSX-Sheet_1-Unnamed_2
Caption: Click here for additional data file

Genes (64): NKTR, HSPA6, MNMIP1, LCOR, YOD1, ADAM8, CFLAR, SUMO4, PARD6B, PPP1R15A, SPICE1, ANO8, MSL1, LENG8, KHDC4, CCDC14, SH3BP2, SF3B1, GPATCH2, ZC3H11A, PLEKHN1, TPBG, TRMT11, RBM39, CDC42SE1, PELI1, BCL6, ZFC3H1, SRRM2, CRTC2, HSPA1A, VMP1, TRIP10, SLC25A37, FNBP4, GTPBP2, KLHL17, CLK2, RAP2C, RNF207, ZNF841, GPCPD1, ATXN2L, UBA6, ZC3H12A, CCNL1, PATL1, CCNL2, WSB1, SRSF11, ANKRD36, TIA1, SBNO2, MXD1, WNK1, BHLHE40, ZMYM5, CREBZF, RSRP1, SPACA4, NFKBIZ, CLK1, PLXNA3, TTC14
Column: Table3.XLSX-Sheet_1-Unnamed_3
Caption: Click here for additional data file

Genes (17): S100A10, PSMA1, PFDN2, CKS1B, CSTB, PSMD14, RUVBL1, S100A11, NOP10, ATIC, CRABP2, S100A16, CKLF, TIMM17A, RNF149, TMSB10, RBM34
Column: Table3.XLSX-Sheet_1-Unnamed_5
Caption: Click here for additional data file

Paper: PMC9798011
